Paper: PMC11393769
Gene lists read by software from the paper's tables and supplementary files (Rummagene). Names were converted to human gene symbols, whatever the organism studied; row order is not kept.

Column: JEX2-3-e70010-s001.xls-FiveFU_vs_SF_min5_fdr0_05_DESeq-Gene_name
Genes (802): PPP1R15A TNK2 RUVBL1 DUS1L ZNF587B MTX1 ANO7 ALPK1 POLR2J HAT1 RAD51C CYC1 GNRHR PSORS1C1 ACAT2 AKNA SLC38A6 MAFG SIGLEC10 SLC25A14 MRPS18A LAP3 EMC10 HOXA6 ID1 DDX59 GPR34 MPL LAMP3 PGBD2 ALPK3 SRM SCAND1 CSAD NDUFB10 MAB21L4 NRSN2 FKBP4 MIOS ENO1 ACOT2 DPYSL3 HMGB3 GTF2A2 CDC25A KCNC3 ZNF460 NR2F1 ADNP2 ASCC1 GARS1 C9orf72 COPS6 C19orf25 ANKRD36C PLAUR GABBR1 SEPHS1 COL13A1 BARD1 CPVL H2AC12 DGCR6L MUC4 SLC13A3 TXNDC17 OR2A1 SLC39A3 MRPL47 TMEM106A ASPHD2 FGFR1 LAMA1 SLC16A8 C1S NAPB GSTP1 UBE2L3 SIVA1 KLRC2 CLEC2D VEGFA ALDH1L1 NDUFS5 TLR6 AP1S3 LIAS KLK6 PAQR6 ZFP36 RPS29 TMEM132A ABLIM2 VWDE UTS2B MED19 MBD3 TNNC1 NT5DC4 UBTD1 TMEM109 SPHK2 CD84 AKR1B10 THOP1 NUAK2 PKDCC ACTR3C IQCB1 PCK2 H2BC18 IL6R KRT15 DNAJB9 RASAL2 TVP23B NTRK2 KIF21B DNASE2 HSPA5 SERPINB8 NSMCE4A NPM3 ANLN ENKD1 ZDHHC11 PEF1 UHRF1 JTB OXTR ZNF586 LRP8 MRPS23 KYAT1 H2BC5 COMTD1 KCNQ1 ISCA1 LSM3 DNAH1 PLPBP SDSL PRADC1 GOLGA8A DDX60L CARS1 ZFP41 ARMC5 PA2G4 ARF5 TMEM63C B3GALT5 ITGB3BP NOS3 TPP1 ZNF165 NCKIPSD ATP2B4 IL1R2 B3GAT3 SLC35E3 WDR18 DHFR TKFC C19orf53 NEB HFE CDKL3 SPTSSB PSAT1 DPM3 TIMM21 PSCA RASIP1 KCNV2 LRRC39 MYH3 IKBKG ANO9 RBM4 ATP5MK CTU1 H2AC4 JAK2 LMF1 MRPL54 IFT57 TSR3 CIAO2A TTPA PER1 ATF4 LRRTM2 TNFRSF19 SLC16A4 PDLIM7 GCNT3 MCM6 WSB1 RNF24 MRPL58 TJP2 SEMA5A ARAP3 PLD2 SNRPD1 ACP3 TAF11 PITX1 TIMM10 OXLD1 CLIP2 TCN2 HEXD GPR176 S100A14 FAM149B1 KCNJ13 EPHA4 DDIT4 COXFA4 NOB1 SLC6A9 ABL2 SLC22A15 PUS7 CA11 ZC3H11B ALS2CL ACBD4 H2BC4 STAT2 GSTM4 RSPH1 SEMA3B RNASEH2C IQCJ-SCHIP1 H4C8 TMEM11 SLC7A11 RASSF10 ARSA SLC35B1 KIZ STIM2 TMEM205 CIAO2B ATP5PF OR2M3 PDK1 CENPX H2BC6 WLS EFHC1 WBP2 HSBP1 ZNF624 RGL3 SPTBN4 MCCC1 PDZD7 ZNF223 ERVW-1 GAN PRSS3 IQCH OARD1 EFHD2 FRG1 SLC27A1 SLC67A1 GGCX CTXN1 MXD1 SIRT2 NAT14 AEN MRPL13 CRLF3 PPIL1 RRN3 H2AC21 PDGFC ESRP1 PHETA2 MUC6 ZFP62 TRMT61A SMPD1 CCT3 CORO1A TVP23C CALCOCO2 PILRA TDO2 MIEN1 PDCD6 TECPR1 H2BC11 NCBP2AS2 HDAC8 HCCS SLC25A23 H4C3 TPI1 ARMC6 CCDC73 SUB1 LAPTM4B NDUFB2 GXYLT2 GRIP2 GET3 MAGI2 H3C1 KRT86 EPAS1 CTU2 MDFI CMKLR2 TIMM22 TP53RK ATP5MF CDC42BPG TEX52 HMBS KCNC4 BARX2 ERP29 ACRBP ZNF581 SERPINE2 MUC5AC NUTM2A SPDYE6 H4C5 GPA33 DLG2 IRF1 CAPZA2 WNT5A ZNF81 SSR4 ADPRS CFL1 MKKS GON7 RABGEF1 NDUFAF5 H2AC11 CTSK GALK1 USF1 TMC5 H1-4 TUBB3 CLTB TMEM236 EML6 SPOCK2 CDCA7 SCML1 OSR1 TMEM8B SCARF1 HMGA1 TAF8 FIG4 CDKN1A PRDM15 APOL1 DGKH PANO1 MEA1 H2BC17 ERAP1 FOXA2 POLR1F TOR3A PET100 EPM2A CCDC61 SPRED3 RGP1 FBXO33 PPP1R3E MATR3 QPCTL BTAF1 IQSEC2 RANBP1 NR2F2 PAFAH1B3 IMMP2L H2BC12 CENPN ARL17A CDK5RAP2 SYNE3 NDUFAF8 FAM219A RALGPS1 RPH3AL ISYNA1 NRIP2 BTBD19 GRAMD1A RETSAT EXD3 PNPLA7 ATP5F1E MZT2B GDPD3 NUMBL NLRC4 ST6GALNAC3 COPS9 HOXB13 KAT14 DDX60 VTI1B EIF4B FARSB FOSL1 PDLIM2 DMAC1 MICOS13 FOXO1 GOLT1A TIMM23 ZNF114 NAV3 PPP2R5B HSPB1 MCM2 CYP4F12 SLIRP SPATA1 OSGIN1 SFXN4 CDH26 ART4 LSM10 FAM234B CDK2 ACTL6A HBEGF ANKRD35 PHKG2 CHCHD2 VGF ADISSP ANGPTL2 UQCRQ IL18 H3C10 STK39 GREP1 GCNA PDE5A MRPS33 KIAA1586 DNAJC8 ALDH8A1 PLXNA3 SFRP4 KCNMA1 SLC22A1 DUSP12 RPF2 EXOSC4 NABP2 DRD4 SSRP1 ZNF410 NDUFB7 ACSS1 IGFBP2 TAGLN2 CC2D2A HRAS ADSL CEACAM19 SHMT2 NMRK1 RAMP1 H3C12 LCN2 POLD2 GPCPD1 FAM20A TSPAN11 UQCR11 MROH6 PHGDH RPL12 HHAT ZNF540 ZNF680 ASF1A ARHGAP23 UBL5 DYNC2I1 MDK LY6G6C CHML TBCB PRDX4 C19orf67 GTF3C6 BID MCM5 PDCL3 H2AX KLK3 B3GNT3 SLC18B1 RBCK1 MSTN GADD45A DOCK5 HOXA9 CEP152 MYBL1 NAMPT EIF1AY ARPC1B RASSF5 SEMA6C TACSTD2 LETMD1 COPRS RPS19BP1 GPAT3 POP4 LOC102724594 NDUFS6 BAD RBSN SCUBE2 CHAC1 DMRT2 RECK YIPF1 MARK4 MSX1 REX1BD MVK LMTK3 PLBD1 AMACR TMEM50B COL6A5 ZNG1E GATB LRP2BP WDR27 RFXANK AKR1C3 NOP53 ENTPD8 EVI2B GSTA4 SLC10A7 COQ4 GID4 NTSR1 RARRES2 C16orf86 LGR5 SLC22A11 RASGRP1 OXSM RGS13 LAGE3 CTH MPHOSPH9 SLPI SCN5A NXT1 DGKA CATSPER1 TMA7 BTN3A2 TNS4 CSPP1 BEX3 ATP5ME CD22 MRGBP FGL2 PRH2 COA3 CFAP20 ABHD17B TRIM66 HERPUD1 RELB CMSS1 POLR2L BCAR3 ERBB3 SGPP2 LY6E PPCS DBI FAM169A THAP9 ETFDH TPCN1 LENG8 FAM3B NOXRED1 CSKMT HAUS4 PEBP1 CLN8 ZNF496 ASCL2 RARB KANTR LYSMD2 REG4 ZSWIM8 TMEM258 CC2D2B H3C14 RIT1 BDH2 MICALL2 NFKBID PRXL2B MC1R PLAU MTFR1L PADI1 MYH14 NRBP2 CATSPERG CISD1 ID3 OXGR1 EIF6 APOL6 DENND5A MAPRE3 ITGB4 ABTB3 PRR22 DUSP5 MRPL57 SEC31A ACE GADD45GIP1 INHBB SHLD2 STRADA SKA3 SRP19 ALPP HOXA13 TARBP2 SMIM29 MRPL28 EFCAB12 HEXA CFD OAZ1 H4C13 HOXC8 KRT10 RETREG1 SELENOF TSPAN3 OSTM1 BCL2L15 GPR22 ARL14EP CHST14 H2AC14 HSPA12A NAA38 NEU1 SPR CMTM3 PPP1R14B CCDC146 POLR3B GPR160 ANKRD18A GMPPA SNRPD3 MEAK7 RAPH1 TRPV3 UFSP1 H2AC13 FZD2 PANX2 TUBE1 TEP1 FOXL1 LYRM2 SSBP3 MRPL40 DNHD1 ZNF778 NCS1 S100P CHAC2 CNNM2 R3HDM2 GABRE MGST2 PNMA5 SLC34A3 NDUFA1 GRIN2B EML5 TIMM50 RMI2 H4C9 VBP1 HSPE1 CYFIP2 ZNF180 MTHFD2 DHX30 TEX261 RPS23 ACD PNPLA4 SLC66A3 DPY30 UBR4 FAM20C H3C2 TLR5 RIMKLA CALCRL ZNF546 SLC1A5 USP43 C1RL PABPC1L TOMM40 PSMD10 HDAC6 SBSPON NDUFB3 UVSSA NME1 MICB IFRD2 ZSWIM7 MRPL17 EME2 TRNAU1AP ANP32A CARD14 TEDC1 NSA2 NDUFC2 NBEAL1 EML2 PM20D1 NFKB2 CRIP1 KLRB1 LTB4R FAM162A CPT2 ACOT13 VPS37D AGTRAP PEX39 BIRC3 ST8SIA1 H4C4 GLCE SESN2 MXRA8 SPAG17 KRT81 DCTPP1 PGM1 H1-5 C1QTNF6 RALY XTBD1 MARS2 LRP3 UQCC6 SPTBN5 FMNL3 AKTIP POLR2K H3C13 PAK6 DAD1 C4A CADPS
